Paper: PMC6681450
Gene lists read by software from the paper's tables and supplementary files (Rummagene). Names were converted to human gene symbols, whatever the organism studied; row order is not kept.

Column: v1.xml-Table_2-Mouse_model
Genes (6): CLN8, CLN6, CLN3, CTSD, TPP1, PPT1
